Paper: PMC6003597
Source: Rummagene, which extracts columns of genes from supplementary tables. Genes are given as human symbols even where the study used another organism, and not in the table's order.

Column: v1.xml-Table_I-Gene_Name
Genes (14): A2M, ALPL, ANXA2, B2M, CPVL, CTSD, DSG1, FLNA, GAPDH, GLA, IGFBP3, LAMP1, PIGR, STATH

Column: v1.xml-Table_II-Gene_Name
Genes (16): APOB, CALD1, CAVIN2, CD74, CTSD, GAPDH, HLA-A, HLA-B, HLA-DRA, IGF1, PDGFB, SCAMP2, SELP, SRGN, VDAC1, VDAC2
